Gene lists read by software from the paper's tables and supplementary files (Rummagene). Names were converted to human gene symbols, whatever the organism studied; row order is not kept.

Genes (651): UGT2B7 COX6A1 VMP1 WTAP SEC14L1 RPS11 TSPAN1 CFL1 RPL10A ANPEP ATP5MJ GLUL MT-ND1 BTF3 RABAC1 CRIM1 TXN SPCS2 ARID5B RPLP2 ATP6V0B ITM2C FCER1G AQP1 PMEPA1 KLF2 LUM TMSB10 SOD2 MT1G TAMALIN SERTAD1 HES1 TCF4 EMX1 POSTN HNRNPH1 COX8A YBX3 THBS2 DDC CEBPD ATF3 SLC25A5 MGST3 SFRP1 MYL12B MT-CO3 ALDOB IFITM2 TIMP1 FAM107B TPM2 TACSTD2 SMIM24 TINAGL1 CXCR4 RPL37 BTG2 RPS18 TPM1 ACAA2 EMCN CALB1 BST2 TYROBP KRT19 MT-ATP6 RPS26 ATP5MK PLAAT4 PDZK1 LGALS3 CHCHD2 COX4I1 CD59 HSPA8 BSG SUCLG1 SOD1 PCSK1N HLA-DRB1 IFI27 BRD2 TIMP2 MICOS10 RPS9 RPL3 YBX1 COL1A2 KDR NCOA7 ATP5MF DBI RPS5 GPR183 LAPTM4A SLC13A1 SRP14 COL6A2 HSPE1 NDUFA1 EPAS1 ATP5PD RPL10 SLC12A1 CD164 RPS4X CLDN5 SGK1 MMP11 SUB1 RPS27A ATP5MC3 RPL12 ATOX1 ASS1 CITED2 ADGRF5 PABPC1 RPLP0 SLC3A1 RAMP2 PTGDS PKM IGFBP7 HMGN3 TSC22D1 SH3BP5 EIF5A ATP5MC2 HSPA1A CA2 MMP7 RIDA GLYAT PRODH2 CD9 VCAN ELF3 CLIC1 CALD1 AKR1A1 RPL19 FOSL2 MT-ATP8 SLC25A3 KLF6 FN1 MUC1 OST4 ETS1 ATP5PF GADD45B CDH16 PAPPA2 CCN1 UBC S100A13 NUCKS1 DNASE1L3 CANX ATF4 RPL18A ATP5MG IER3 EGFL7 CTSS HSP90AA1 BTG1 PDZK1IP1 ATP6V1F TMBIM6 TPT1 BMPR2 SEC61G DDIT4 SKP1 RPS7 NOTCH4 DDX5 GHITM TGFBR2 MAL ZFP36 RAB11FIP3 MT1F CD63 MRPL33 RPS28 DSTN MYL9 TMEM59 IL33R RETREG1 MIF NDUFB2 THBS1 SEC62 RRAS CXCL14 CTSB CLDN10 KHK SPTBN1 APOE RPS24 GLRX LAMTOR5 ACTN4 SULF1 CXCL2 COBLL1 DDIT3 RBMS1 DPEP1 RPL27 FOS CKB IER2 TMSB4X UQCR10 CEBPB PTGR1 FKBP1A IGFBP6 NDUFC2 RHOA SPARCL1 RHOB EEF1B2 SERF2 MT-ND5 WFDC2 HMGB1 RPS27L NDUFB1 RPS19 ITGB1 IL18 SPP1 UBL5 HSP90AB1 MIOX OCIAD2 NACA ARPC3 NDUFA3 MTUS1 UQCRB NDUFB7 TUBA1B CYCS SAT1 MT-CO1 GPX3 RPL7A SPARC ADAMTS1 ATP1B3 PPP1CB CD34 SOCS3 HINT1 THBD CLDN7 BDH2 TSTD1 RAMP3 ECH1 HEXIM1 SQSTM1 RPL36A PTMS HIPK2 SELENOM H3-3A RPL6 ALDOA GATM ENG MT-ND3 SLC38A2 TMA7 RPL17 MAFF COX7B IGFBP5 FAU RPS3A MT2A PBX1 FKBP5 H3-3B HLA-B MT-CYB BKGD SERPINA1 HYAL2 SLPI FUS ENO1 DYNLL1 CAV1 COL3A1 ALDH6A1 SLC26A7 IFITM1 B2M CALR EIF4A1 CYSTM1 OAZ1 RPL35 RPL28 HLA-A HLA-E RPS15A TMEM258 JUNB HNRNPA1 PLPP1 CRYAB PIGR RPL27A EZR GSTA2 MT1H LIFR CST3 TAGLN RPL29 PRDX5 ANXA2 MSRB2 ANXA1 S100A11 MT-ND2 DYNLRB1 TCIM SERBP1 SCNN1A APOLD1 JUN A2M CYP4A11 RARRES2 HP1BP3 HLA-DPA1 TMEM176A PODXL HSPD1 C11orf96 NFE2L2 UBB COL1A1 UQCRQ TM4SF1 SLC3A2 GNG11 TMEM204 PLVAP RPL32 IFITM3 RPS8 EEF1A1 HPD COX7C FTH1 RPL39 PTMA RPL21 ACTB ACSM2B CDKN1A SPRY1 BCAM ID1 CTNNB1 POMP ATP5MC1 RPS12 SOD3 AHNAK ITGB8 NDUFA2 CLIC4 LGALS1 ATP5F1D MT1M SLC16A9 DAB2 GPX4 DEFB1 PCK1 CAVIN2 RPS2 RPS14 CTSD CLDN4 LDHA COL6A3 ACTG1 TPM3 RPL37A FOSB SDC4 MT1E PTPRB ATP6V0D2 DNAJB1 IGFBP2 WSB1 C3 APLP2 GSTP1 NFKBIA RPL11 RPLP1 RPS23 SOX4 RPS13 RPS6 NNMT COXFA4 EDF1 DAD1 SELENOW CYBA ATP6V1G1 RPL9 PPDPF CCL2 COX6B1 CCN2 RPS3 CUBN AKAP12 ID2 SOST GDF15 NR4A1 HSD11B2 GPX1 CNN3 RPS27 KRT7 VIM HSPA1B ACSM2A SFRP2 ARGLU1 SAT2 CXCL12 KTN1 SON RPL34 GNAS RRAD SRSF7 IL32 HLA-DPB1 MT-ND4 CDH5 RPL41 NEDD9 KRT18 PEBP1 FLT1 DCN IGFBP4 NHERF2 UBA52 ARRDC2 MAP1LC3B RAC1 TACC1 MT1X RPL24 DDX3X NDUFS5 CRIP1 CRIP2 RTN4 GUK1 TRA2B COX5B ESAM CYB5A DNAJA1 TXNIP TSC22D3 APP CA12 PHPT1 SUMO2 ACTA2 DDX24 FTL MT-CO2 MSRA ITM2B RGS5 S100A6 RPL36AL SYNE1 CPE RBP7 CHCHD10 RPL38 TIMP3 GSN RPL18 CALM2 CLU CD93 RPL30 ESM1 TMEM213 RPL5 ACAT1 HSPB1 HTRA1 RPSA ADIRF PRDX1 KRT8 AEBP1 GSTA1 HLA-DQA1 BBOX1 EGR1 PSAP WNK1 KLF4 TFCP2L1 LDHB PLAT CCDC85B SELENOP ANXA5 ACAA1 HLA-DRA MGP PLPP3 LDB2 EEF1D AQP2 NUCLEOLIN CALM1 HLA-DQB1 CRHBP MCL1 LRRFIP1 ARLN RPL13 HNRNPDL COL4A2 SRSF3 FTCD NDUFB9 ID3 PALMD ATP5IF1 COL18A1 RPL14 TPM4 RDX ATP6V0E1 LYZ NPC2 DDT GAPDH VAMP5 TSPAN8 RPL26 LRP2 RPS15 EPCAM RPS29 ATP1A1 ATP5ME FABP1 S100A10 HSPG2 PEPD NDUFC1 NPNT KLF9 ADGRL4 RPL35A BGN COX7A2 IL6ST HECW2 RPL23A HERPUD1 SH3BGRL3 LMNA BEX3 CD81 SRGN CXCL1 ECHS1 RPL4 RPL36 B4GALT1 ETS2 HSP90B1 TMEM176B RPS10 CSTB SPINT2 S100A2 CCDC80 EIF1 CD74 MT-ND4L C12orf75 AK4 UQCRH DUSP1 FXYD4 ATP5F1E DCXR RBP5 RNASE1 ATP1B1 EID1 PFN1 HLA-C JUND RPS21 ATP6V1B1 SLC22A8 CTSH RPL8 RPL15 COX6C SRSF5 ATP6AP2 HES4 SERPINE1 CAMK2N1 GSTM3 FXYD2 TAGLN2 RACK1 RAN TNFRSF12A SAP18
Column: 41467_2023_38472_MOESM3_ESM.xlsx-A-gene
Caption: showed that each expressed overlapping as well as distinct sets of EMT markers (Fig. S**1a**)  Supplementary Data 1

Paper: PMC10220073
